Paper: PMC3386942
Gene lists read by software from the paper's tables and supplementary files (Rummagene). Names were converted to human gene symbols, whatever the organism studied; row order is not kept.

Column: pone.0040046.s001.pdf-0-Annotation
Caption: damage repair and cell cycle control were down-regulated by one or more Borrelia strains (**Table S1**)  Down-regulated genes in fibroblasts stimulated with B. burgdorferi in comparison to unstimulated fibroblasts. 1 For each strain, values shown correspond to the mean ratio of the duplicate measurement determined between normalized gene intensity values obtained after 24 hours of fibroblast stimulation with B. burgdorferi (MOI 100∶1) compared with gene intensity values from unstimulated cells. Missing values are indicated with a hyphen (-). As values are expressed as ratios, a <0.58-fold downregulation correspond to a fold change <–1.7.(PDF)  Click here for additional data file
Genes (43): CDK5 GTF2H2 RFC5 CEL GDF5 MAZ PWWP3A ERBB2 MSH2 MCM7 EI24 RAD17 GTF2H3 TGFB1 XPA HMGB2 MGMT DDB2 POLH FGF9 EPS8 MUTYH PRKDC MRE11 CCNG2 RFC4 SPARC EPS15 IGFBP3 NLRP1 CCND2 CCNA2 EIF4EBP1 ERCC2 OGG1 RFC2 ERCC3 HOXA2 PMS1 FANCG POLI TXN2 CHEK1

Column: pone.0040046.s001.pdf-1-Annotation
Genes (49): FUCA1 CAPG FASN APC MTA1 CRAT LEFTY2 BAP1 POLD1 CRYAB PLAC9 ABCB6 HSPB2 ANXA2 FKBP8 PFDN1 EPHX2 AGT EXOSC10 HSPA4 GSTM1 NAB2 MELTF ODC1 MGST2 MAZ HOXD10 HOPX MYOF CORO2A GOT1 CAT HSPB3 CKB FABP5 HSPA4L H6PD G6PD CORO1B ADH1C CORO1C ASAH2 EGR1 FKBP1B CLU NME3 CERCAM ASB3 NUDT1

Column: pone.0040046.s001.pdf-2-Annotation
Genes (43): PPP2R1A ITGA3 LOC102724197 POLD4 NR1D1 L1CAM ITGA6 NDUFA3 TUBA1B ITGA4 CPE CKAP5 DPT VGLL3 TFDP1 FUT1 ACTG2 MMP16 SULT1E1 PPIE FBN2 TUBB KRT86 PPIH TYMS SLIT3 BGLAP LTBP4 NIBAN2 TRAP1 LTBP2 TOP1 TK1 PPP3R1 RBM3 MFAP5 SLC20A1 TAGLN CEP41 CNN2 MAGEB1 STMN1 PRKCZ
